Gene lists read by software from the paper's tables and supplementary files (Rummagene). Names were converted to human gene symbols, whatever the organism studied; row order is not kept.

Genes (76): CXCL6, LTA, CXCL8, IL13, CCL4, SULT1A1, CCL3, IL33, LIFR, FGF19, CXCL1, CXCL9, IL2RB, TNFRSF9, CST5, TNFRSF11B, CXCL5, CD6, TNFSF12, IL10, STAMBP, ARTN, CSF1, MMP10, ADA, CCL28, CCL19, IL20RA, CD40, CCL23, AXIN1, S100A12, IL17C, IL17A, IL12B, TSLP, CDCP1, CXCL11, TGFA, NRTN, OSM, IL18, IL5, SLAMF1, CX3CL1, LIF, CD8A, SIRT2, GDNF, IL7, TNFSF14, CCL20, CD274, IL6, IL10RB, IFNG, NTF3, CD244, TNFSF10, NGF, KITLG, IL2, DNER, VEGFA, CXCL10, CCL7, CCL11, CD5, CCL8, IL4, CCL2, TNF, TNFSF11, CCL13, HGF, CCL25
Column: 13075_2025_3681_MOESM2_ESM.xlsx-Sheet1-Assay

Paper: PMC12613488
